Gene lists read by software from the paper's tables and supplementary files (Rummagene). Names were converted to human gene symbols, whatever the organism studied; row order is not kept.

Genes (24): AGBL2, ALG8, ARHGAP1, CDC42BPA, CUL2, DMD, ERI3, FREM2, HHAT, KIFAP3, PITPNM3, PPIL2, PPM1E, PRKG1, PUS10, PXDN, SEMA3D, SETX, SNX32, SP4, SRBD1, STK25, SYMPK, TRIP13
Column: ECE3-14-e70355-s001.xlsx-Table_S5-Unnamed_4

Paper: PMC11450259
